Source: Rummagene, which extracts columns of genes from supplementary tables. Genes are given as human symbols even where the study used another organism, and not in the table's order.

Genes (197): EDN1, SLC5A12, IRX3, PLPBP, IL33R, L1CAM, EPAS1, SPINT2, FRMD3, FBXO25, SPRY1, UGT2B7, SLC7A5, SLC1A3, RGL1, KCNIP4, CD34, EBF1, MTUS1, BAG2, CENPE, ABLIM1, A2M, VAMP8, HILPDA, PDE4DIP, ITGA6, FZD2, INSR, TACC1, SLC36A1, FNBP1L, TFPI, FLT1, NEDD9, MYO9A, SEPSECS, TTC39B, NTN4, TMTC1, LRP2, UGT2B4, ACOT7, BCL2, CDH1, ELMO1, PRPS2, STC1, ELP3, DDAH1, PANK1, SGSM3, PFN2, ENPP2, ATXN7L1, LGALSL, PRXL2A, YPEL2, DIXDC1, NPL, SYNPO, ZNF248, ANK3, AK3, SGK1, LGALS8, ENPP3, LIFR, MINDY3, NME2, SORL1, POLR1E, ARHGAP26, CTPS1, RNASE4, RBM22, CYB5A, GSTA2, NCF1, S100A4, GBP1, KLF2, CEPT1, ACAA2, LDB2, RAB11FIP3, ST8SIA4, NPTX2, SLCO3A1, GSTA4, ZNF395, PCSK6, ALPK2, NPR3, PDK4, TCF4, FAM13A, FGD5, TGFA, SH3YL1, HOXA4, CPQ, SYN3, VAV3, ZNF189, TGFBR3, IRAG2, PODXL, EDNRB, CDKN1B, NEBL, NFIB, CFHR1, EHBP1, TNFAIP6, TFAP2C, PPARGC1A, DCBLD2, PALMD, POU5F1, ZC3H6, CYP4V2, MAML2, AGL, BNIP3L, CDH8, TNFAIP8, SOX5, PALM2AKAP2, F2RL1, SEMA6A, PER2, HLA-DRB5, GNAS, IVNS1ABP, CD36, DENND11, HLA-DMA, MPZL2, SH3BGRL2, SRGAP2, IFITM1, LOX, ALDH3A2, AOX1, TM7SF3, MID1, RHOBTB1, GAS2L3, OPTN, S1PR3, PLPP3, ASAP1, NHSL1, ITGA2, SORBS2, CD52, CCDC198, WDR41, GNG11, CLTRN, GRB10, NFIA, CPM, GSKIP, PECAM1, HLA-DRB1, MECOM, ALDH6A1, NREP, CPNE8, LGALS2, PLCB1, RGS5, MASP1, RAPGEF5, NSFL1C, VCAM1, IRF2BP2, NECTIN3, UBE3A, CD86, GM2A, PPP4R3A, NEO1, PLGLB1, CDH13, CD83, PCOLCE2, CALD1, MEF2C, GPC6, HLF, RERG, GBP3, ESM1, EGLN3
Column: pmed.0030013.st001.xls-supplemental_table-Symbol
Caption: with unigene cluster ID, locus link ID, gene symbol, and gene ontology annotations, see **Table S1**  The 259 Genes Predicting Survival Identified using SPC(65 KB XLS)  Click here for additional data file

Paper: PMC1298943
